Paper: PMC8178308
Gene lists read by software from the paper's tables and supplementary files (Rummagene). Names were converted to human gene symbols, whatever the organism studied; row order is not kept.

Column: 41598_2021_Article_89597.nxml--Gene
Caption: endolymph. Eleven of these proteins were detected in all five SPME probe samples (Table **1**)  Proteins exclusively present in all five samples from the ES luminal fluidKRT6BKPRPPTMAXP32DESPKP1DSC1PRH1 & 2SBSNKRT78CALML5
Genes (10): CALML5, DES, DSC1, KPLCE, KPRP, KRT6B, KRT78, PKP1, PTMA, SBSN

Column: 41598_2021_89597_MOESM2_ESM.xlsx-Blad1-gene
Caption: software. The full list of proteins identified by MaxQuant is provided in Supplemental Table **S1**  Supplementary Table S1
Genes (1554): A1BG, A2M, AAMDC, AARS1, ABHD14B, ABI3BP, ABLIM1, ACAA2, ACADVL, ACAN, ACAT1, ACAT2, ACLY, ACO1, ACO2, ACP1, ACSF2, ACTA2, ACTB, ACTBL2, ACTC1, ACTN1, ACTN4, ACTR1A, ACTR2, ACTR3, ADAM10, ADD1, ADD2, ADD3, ADH1B, ADH5, ADIRF, ADK, ADRM1, ADSL, AEBP1, AFM, AGRN, AGT, AHCY, AHCYL2, AHNAK, AHSG, AHSP, AIF1, AIFM1, AIMP1, AK2, AK3, AKAP12, AKR1A1, AKR1B1, AKR1C3, AKR7A2, ALAD, ALB, ALCAM, ALDH16A1, ALDH1A1, ALDH1B1, ALDH2, ALDH3A2, ALDH6A1, ALDH7A1, ALDH9A1, ALDOA, ALDOC, ALYREF, AMBP, AMY1A, ANGPTL7, ANK1, ANO6, ANP32A, ANPEP, ANXA1, ANXA11, ANXA2, ANXA3, ANXA4, ANXA5, ANXA6, ANXA7, ANXA9, AP1B1, AP2A1, AP2A2, AP2B1, APCS, APEH, APEX1, APMAP, APOA1, APOA2, APOA4, APOB, APOC1, APOC3, APOD, APOE, APOH, APOL1, APOM, APP, APPL1, APRT, AQP1, ARCN1, ARF1, ARF4, ARFIP1, ARG1, ARHGAP1, ARHGDIA, ARHGDIB, ARID4B, ARL3, ARL6IP5, ARL8B, ARPC1B, ARPC2, ARPC3, ARPC4, ARPC5, ARPC5L, ARPIN, ASAH1, ASPH, ASPN, ASS1, ATIC, ATL3, ATOSA, ATOX1, ATP1A1, ATP1A2, ATP1B1, ATP1B3, ATP2B4, ATP5F1A, ATP5F1B, ATP5F1C, ATP5F1D, ATP5MF, ATP5MG, ATP5MK, ATP5PB, ATP5PD, ATP5PF, ATP5PO, ATP6V1A, ATP6V1B2, ATP6V1G1, ATRN, AZGP1, B2M, BAG3, BANF1, BASP1, BBOX1, BCAM, BCAP31, BDH2, BGN, BIN1, BKGD, BLMH, BLVRA, BLVRB, BPGM, BPIFB1, BPNT1, BSG, BST1, C1QA, C1QB, C1QBP, C1QC, C1R, C1RL, C1S, C2, C3, C4A, C4BPA, C4BPB, C5, C6, C7, C8A, C8B, C8G, C9, CA1, CA2, CA3, CACYBP, CADM1, CALD1, CALHM5, CALM3, CALML3, CALML5, CALR, CALU, CAMK2D, CAND1, CANX, CAP1, CAP2, CAPG, CAPN1, CAPN2, CAPNS1, CAPS, CAPZA1, CAPZA2, CAPZB, CARHSP1, CASK, CASP14, CAST, CAT, CAV1, CAVIN1, CAVIN2, CAVIN3, CBR1, CBR3, CBX3, CCAR2, CCS, CCT2, CCT3, CCT4, CCT5, CCT6A, CCT6B, CCT7, CCT8, CD14, CD163, CD177, CD34, CD44, CD47, CD55, CD5L, CD81, CD9, CD99, CDC23, CDC37, CDC42, CDH1, CDH11, CDH13, CDV3, CEACAM16, CES1, CFD, CFH, CFHR1, CFHR3, CFHR5, CFI, CFL1, CFL2, CHAD, CHCHD2, CHCHD3, CHI3L1, CHMP1A, CHMP4B, CIRBP, CKAP4, CKB, CLDN11, CLEC11A, CLEC3B, CLIC1, CLIC4, CLIC5, CLTA, CLTB, CLTC, CLU, CMBL, CMPK1, CNBP, CNDP1, CNDP2, CNN1, CNN2, CNN3, CNP, CNPY2, CNRIP1, CNTFR, COCH, COL10A1, COL11A1, COL12A1, COL14A1, COL16A1, COL18A1, COL1A1, COL1A2, COL21A1, COL2A1, COL3A1, COL4A1, COL4A2, COL5A1, COL5A2, COL6A1, COL6A2, COL6A3, COL8A1, COL8A2, COMT, COPA, COPB1, COPB2, COPE, COPG1, COPS3, CORO1A, CORO1B, CORO1C, COTL1, COX4I1, COX5A, COX5B, COX6B1, COX7A2, CP, CPN2, CPNE1, CPNE3, CPPED1, CPQ, CPXM1, CPXM2, CRABP1, CRABP2, CRHR2, CRIP1, CRIP2, CRK, CRKL, CRNN, CROCC, CRYAB, CRYL1, CRYM, CRYZ, CS, CSRP1, CSRP2, CST1, CST2, CST3, CST4, CSTA, CSTB, CTBP1, CTHRC1, CTNNA1, CTNNA2, CTNNB1, CTNND1, CTSB, CTSD, CTSG, CTSZ, CTTN, CUL1, CUTA, CYB5A, CYB5B, CYB5R1, CYB5R3, CYBRD1, CYC1, CYCS, CYFIP1, CYGB, CZIB, DAD1, DAG1, DARS1, DAZAP1, DBI, DBN1, DBNL, DCD, DCN, DCTN1, DCTN2, DCXR, DDAH1, DDAH2, DDB1, DDI2, DDOST, DDT, DDX1, DDX17, DDX39B, DDX5, DECR1, DEFA3, DES, DFFA, DHX9, DKK3, DLD, DLST, DMTN, DNAH5, DNAH8, DNAJA1, DNAJB1, DNAJB2, DNPH1, DPP7, DPT, DPYD, DPYSL2, DPYSL3, DSC1, DSG1, DSG2, DSP, DST, DSTN, DUT, DYNC1H1, DYNC1I2, DYNC1LI2, DYNLL1, DYNLL2, ECH1, ECHS1, ECI1, ECM1, ECM2, EDF1, EEF1A1, EEF1B2, EEF1D, EEF1G, EEF2, EFEMP1, EFHD2, EGFR, EHD1, EHD2, EHD3, EHD4, EIF1, EIF2S3, EIF3A, EIF3B, EIF3G, EIF3I, EIF4A1, EIF4A2, EIF4A3, EIF4B, EIF4E, EIF4H, EIF5A, ELAVL1, ELN, ELOB, ELOC, EMD, EMILIN1, EML2, EMP2, ENAH, ENDOD1, ENO1, ENO2, ENPP1, ENPP2, ENPP6, ENSA, ENTPD3, EPB41, EPB41L1, EPB41L2, EPB41L3, EPB42, EPCAM, EPHX1, EPHX2, EPPK1, EPRS1, ERGIC1, ERH, ERLIN1, ERLIN2, ERP29, ERP44, ESD, ESYT1, ESYT2, ETFA, ETFB, EWSR1, EZR, F10, F12, F13A1, F2, FABP4, FABP5, FAH, FAM114A1, FAM120A, FARP1, FBL, FBLN1, FBLN5, FBN1, FBN2, FBXO2, FBXO7, FCGBP, FCN3, FDPS, FERMT2, FERMT3, FGA, FGB, FGF2, FGG, FGL2, FH, FHL1, FHL2, FIS1, FKBP10, FKBP1A, FKBP2, FKBP3, FKBP4, FKBP5, FLG, FLG2, FLNA, FLNB, FLOT1, FLOT2, FMNL2, FMOD, FN1, FN3K, FOLR1, FOLR2, FOLR3, FRAS1, FREM2, FRZB, FSCN1, FSIP2, FTH1, FTL, FUBP1, FUS, G6PD, GAA, GALM, GANAB, GAPDH, GAR1, GART, GATD3, GBE1, GBP2, GC, GCLC, GCLM, GDI1, GDI2, GET3, GFAP, GFUS, GGT5, GLG1, GLO1, GLOD4, GLUD1, GLUL, GMDS, GMFB, GNA11, GNAI2, GNAI3, GNAO1, GNB1, GNB2, GNG12, GNG5, GNPDA1, GORASP2, GOT1, GOT2, GPD1L, GPD2, GPI, GPX1, GPX3, GRB2, GRHPR, GSN, GSR, GSS, GSTK1, GSTM2, GSTM3, GSTM5, GSTO1, GSTP1, GYG1, GYPA, H1-0, H1-10, H1-2, H1-3, H1-5, H2AC20, H2AC21, H2AC6, H2AZ2, H2BC13, H2BC21, H3-3B, H3-7, H4C1, HABP2, HADH, HADHA, HADHB, HAGH, HAPLN1, HBA1, HBA2, HBB, HBD, HBE1, HBG1, HBG2, HBQ1, HBZ, HDGF, HDHD2, HDLBP, HEBP1, HEBP2, HEXB, HIBADH, HIBCH, HINT1, HINT2, HK1, HLA-C, HLA-DQB1, HLA-DRA, HLA-DRB1, HLA-G, HM13, HMGA1, HMGB1, HMGB2, HMGN1, HMGN2, HNMT, HNRNPA0, HNRNPA1, HNRNPA2B1, HNRNPA3, HNRNPAB, HNRNPC, HNRNPD, HNRNPDL, HNRNPF, HNRNPH1, HNRNPH3, HNRNPK, HNRNPL, HNRNPM, HNRNPR, HNRNPU, HP, HP1BP3, HPR, HPRT1, HPX, HRG, HRNR, HSD17B10, HSD17B12, HSP90AB1, HSP90B1, HSPA12A, HSPA1B, HSPA1L, HSPA2, HSPA4, HSPA5, HSPA6, HSPA8, HSPA9, HSPB1, HSPB6, HSPD1, HSPE1, HSPG2, HTRA1, HYI, HYOU1, IDH1, IDH2, IFITM1, IGFBP5, IGFBP6, IGL, IGLL5, ILF2, ILF3, ILK, IMMT, IMPA1, IPO5, IQGAP1, IQGAP2, ISLR, IST1, ISYNA1, ITGA1, ITGA2B, ITGA3, ITGAV, ITGB1, ITGB2, ITGB4, ITIH1, ITIH2, ITIH3, ITIH4, ITIH5, IVD, JAM2, JCHAIN, JUP, KARS1, KBTBD11, KCTD12, KHDRBS1, KHSRP, KIAA1217, KIF13A, KIF5B, KLKB1, KNG1, KPLCE, KPNB1, KPRP, KRT1, KRT10, KRT14, KRT16, KRT17, KRT18, KRT19, KRT2, KRT23, KRT31, KRT33B, KRT36, KRT37, KRT4, KRT5, KRT6A, KRT6B, KRT7, KRT75, KRT76, KRT77, KRT78, KRT8, KRT80, KRT85, KRT86, KRT9, KTN1, LAMA5, LAMB1, LAMB2, LAMC1, LAMP1, LAMTOR1, LAMTOR3, LAMTOR5, LANCL1, LAP3, LASP1, LBP, LCN2, LCP1, LDHA, LDHB, LEFTY1, LEPR, LGALS1, LGALS3BP, LHPP, LIMA1, LIMS1, LIN7C, LMAN1, LMAN2, LMCD1, LMNA, LMNB1, LMNB2, LMO7, LMOD1, LOC400499, LPA, LPP, LRG1, LRP1, LRP2, LRPAP1, LRRC47, LSAMP, LSM2, LSM3, LSM8, LTA4H, LTBP2, LTF, LUM, LXN, LYZ, LZIC, M6PR, MACROH2A1, MACROH2A2, MANF, MAOA, MAP1B, MAP1LC3B, MAP4, MAPK1, MAPRE1, MARCKS, MAST1, MAT2A, MAT2B, MATN4, MATR3, MBOAT7, MDH1, MDH2, MECP2, MESD, MFAP4, MFGE8, MGST1, MGST3, MIF, MKI67, MLEC, MMP2, MPO, MPP1, MPRIP, MRC2, MSI2, MSLN, MSN, MSRB3, MT-CO2, MT1X, MTHFD1, MTPN, MUC1, MUC5B, MUSTN1, MVP, MX1, MXRA7, MYDGF, MYH10, MYH11, MYH13, MYH14, MYH7, MYH9, MYL12A, MYL6, MYL9, MYLK, MYO1C, MYO1D, MYO6, MYOF, NAGK, NANS, NAP1L1, NAP1L4, NAPA, NAPRT, NAXE, NCAM1, NDRG1, NDRG2, NDUFA12, NDUFA8, NDUFA9, NDUFB10, NDUFB11, NDUFS1, NDUFS5, NDUFV2, NEBL, NEDD8, NENF, NHERF1, NHERF2, NHLRC2, NIBAN2, NID1, NID2, NME1, NME1-NME2, NOLC1, NONO, NPC2, NPEPPS, NPM1, NQO2, NSFL1C, NT5C, NT5E, NUCB1, NUCB2, NUCLEOLIN, NUDC, NUDT4, NUDT5, NUMA1, NUP62, NUTF2, OC90, OGN, OLFML1, OLFML3, OMD, ORM1, ORM2, OTOA, OTUB1, OXCT1, OXSR1, P4HA1, PA2G4, PABPC1, PACSIN2, PAFAH1B1, PAFAH1B2, PAFAH1B3, PAICS, PALLD, PALM, PARK7, PARP1, PARVA, PAWR, PCBD1, PCBP1, PCBP2, PCMT1, PCNP, PCOLCE, PCYOX1, PDCD4, PDCD6, PDCD6IP, PDGFRB, PDHA1, PDHB, PDIA3, PDIA4, PDIA5, PDIA6, PDLIM1, PDLIM2, PDLIM3, PDLIM4, PDLIM5, PDLIM7, PDXK, PEA15, PEBP1, PEF1, PEPD, PF4, PFDN1, PFDN5, PFKL, PFKP, PFN1, PFN2, PGAM1, PGD, PGK1, PGLS, PGLYRP2, PGM1, PGM2, PGRMC1, PGRMC2, PHB1, PHB2, PHGDH, PHPT1, PICALM, PIGR, PIP, PITPNA, PKM, PKP1, PKP2, PLA2G2A, PLCD1, PLEC, PLEKHA6, PLG, PLIN3, PLPP3, PLS3, PLTP, PLXDC2, PLXNB2, PML, PNP, PNPO, PODXL, PON1, POR, POSTN, PPA1, PPA2, PPBP, PPIA, PPIB, PPIL1, PPL, PPP1R12A, PPP1R7, PPP2CB, PPP2R1A, PPP2R2A, PPP3R1, PPT1, PRB3, PRDX1, PRDX2, PRDX3, PRDX4, PRDX5, PRDX6, PRELP, PREP, PRKAR1A, PRKAR2A, PRKCSH, PRKDC, PRNP, PROM1, PROS1, PRPF19, PRPS1, PRR4, PRTN3, PSAP, PSMA1, PSMA2, PSMA3, PSMA4, PSMA5, PSMA6, PSMA7, PSMB1, PSMB10, PSMB2, PSMB3, PSMB4, PSMB5, PSMB6, PSMB7, PSMB8, PSMC1, PSMC2, PSMC3, PSMC4, PSMC5, PSMC6, PSMD1, PSMD10, PSMD2, PSMD3, PSMD4, PSMD6, PSMD9, PSME1, PSME2, PSMF1, PTBP1, PTGDS, PTGES3, PTGR1, PTMA, PTMS, PTPA, PURA, PYGB, PYGL, PYGM, PZP, QDPR, QSOX1, RAB10, RAB11B, RAB14, RAB1A, RAB1B, RAB21, RAB2A, RAB5B, RAB5C, RAB6A, RAB6D, RAB7A, RAB8B, RAC1, RACK1, RAD23A, RAD23B, RAI14, RALA, RAN, RANBP1, RAP1A, RAP1B, RARRES1, RARRES2, RBBP4, RBBP7, RBM8A, RBMX, RBP1, RBP4, RBX1, RCN1, RCN2, RCN3, RDH10, RDX, RHD, RHOA, RHOC, RNASE1, RNASE4, RNH1, RNPEP, ROCK1, ROCK2, RPA1, RPA2, RPA3, RPIA, RPL12, RPL13, RPL15, RPL17, RPL18A, RPL22, RPL23, RPL23A, RPL24, RPL27, RPL3, RPL30, RPL31, RPL35, RPL38, RPL4, RPL6, RPL7, RPL7A, RPL9, RPLP0, RPLP1, RPLP2, RPN1, RPN2, RPRD1B, RPS10-NUDT3, RPS11, RPS12, RPS13, RPS14, RPS16, RPS17, RPS18, RPS19, RPS2, RPS20, RPS21, RPS23, RPS25, RPS26, RPS27, RPS27A, RPS28, RPS3, RPS3A, RPS4X, RPS5, RPS6, RPS7, RPS8, RPS9, RPSA, RRAS, RRBP1, RSU1, RTCB, RTN3, RTN4, RTRAF, RUVBL1, RUVBL2, S100A1, S100A10, S100A11, S100A13, S100A4, S100A6, S100A7, S100A8, S100A9, S100B, SAA1, SAA2-SAA4, SAE1, SAMHD1, SAR1A, SBDS, SBSN, SCARB2, SCP2, SCRN1, SCUBE1, SDCBP, SDF4, SDHA, SDHB, SEC13, SEC22B, SEC23A, SEC31A, SEC61G, SELENBP1, SEMA3B, SEPTIN10, SEPTIN11, SEPTIN5, SEPTIN6, SEPTIN7, SEPTIN8, SEPTIN9, SERBP1, SERPINA1, SERPINA10, SERPINA3, SERPINA4, SERPINA6, SERPINA7, SERPINB1, SERPINB12, SERPINB4, SERPINB6, SERPINC1, SERPIND1, SERPINF1, SERPINF2, SERPING1, SERPINH1, SET, SF3B1, SFN, SFPQ, SFRP2, SFRP4, SGCD, SGCE, SH3BGRL, SH3BGRL2, SH3BGRL3, SH3GL1, SH3GLB1, SH3GLB2, SHMT1, SHMT2, SIRPA, SKP1, SLC14A1, SLC25A1, SLC25A11, SLC25A3, SLC25A4, SLC25A5, SLC25A6, SLC29A1, SLC2A1, SLC44A2, SLC4A1, SLPI, SMC3, SMR3B, SNCA, SNCG, SND1, SNRPA, SNRPC, SNRPD2, SNRPD3, SNRPF, SNRPN, SNTB1, SNTB2, SNX1, SNX12, SNX2, SNX3, SNX5, SNX6, SOD1, SOD2, SOD3, SORBS1, SORBS2, SORBS3, SORD, SORT1, SPARC, SPART, SPP1, SPP2, SPRR1B, SPRR2B, SPRR3, SPTA1, SPTAN1, SPTB, SPTBN1, SPTBN4, SRI, SRP14, SRP72, SRP9, SRPRB, SRSF1, SRSF3, SRSF9, SSB, SSR4, ST13, STAB1, STAM, STAT1, STIP1, STK39, STMN1, STMN2, STOM, STRAP, STX7, STXBP3, SUB1, SUCLA2, SUCLG1, SUCLG2, SULT1A1, SUMF2, SUMO4, SUN2, SWAP70, SYNCRIP, SYNM, SYNPO2, SYPL1, TACSTD2, TAGLN, TAGLN2, TALDO1, TARDBP, TARS1, TAX1BP3, TBCA, TBCB, TCEA1, TCN1, TCP1, TES, TF, TFG, TGFB1I1, TGFBI, TGM1, TGM2, TGM3, THBS1, THSD4, TIMP1, TIMP3, TINAGL1, TJP1, TJP2, TKFC, TKT, TLN1, TLN2, TMED10, TMED2, TMED4, TMED9, TMEM109, TMEM205, TMEM258, TMEM43, TMOD1, TMOD3, TMPO, TMSB10, TMSB4X, TMT1A, TNC, TNS1, TNXB, TOGARAM1, TOR1AIP1, TPD52, TPD52L2, TPI1, TPM1, TPM2, TPM4, TPP1, TPSAB1, TPT1, TRANK1, TRIM2, TRIM25, TRIM28, TSC22D1, TSN, TSNAX, TSTD1, TTN, TTR, TUBA4A, TUBAL3, TUBB1, TUBB2A, TUBB4A, TUBB4B, TUBB6, TUBB8, TUFM, TXN, TXNDC17, TXNDC5, TXNL1, TXNRD1, TYMP, UBA1, UBE2I, UBE2L3, UBE2N, UBE2V1, UBE2V2, UBQLN1, UBXN4, UCHL1, UCHL3, UFM1, UGDH, UGP2, UQCR10, UQCRB, UQCRC1, UQCRC2, USO1, USP14, UTRN, VAMP3, VAMP5, VAPA, VAPB, VASN, VASP, VAT1, VCAN, VCL, VCP, VDAC1, VDAC2, VDAC3, VIM, VIT, VPS13D, VPS26A, VPS35, VTA1, VTN, VWF, WARS1, WDR1, WFDC2, WIF1, WNT6, XPO1, XRCC5, XRCC6, YBX1, YWHAB, YWHAE, YWHAG, YWHAH, YWHAQ, YWHAZ, ZG16B, ZYX
